Paper: PMC6771011
Gene lists read by software from the paper's tables and supplementary files (Rummagene). Names were converted to human gene symbols, whatever the organism studied; row order is not kept.

Column: Data_Sheet_1.docx-2-Supplementary_Table_5_The_prediction_of_target_gene_of_has-circ-0000497_ceRNA_1
Caption: Most relevant networks of the target gene of circRNAs  Click here for additional data file
Genes (451): AARS2, ABCC10, ABR, ACBD7, ACER3, ACKR2, ACO1, ACSL6, ADCY6, ADNP, AFMID, AK9, AMIGO1, ANAPC11, ANAPC16, ANGEL2, ANKMY1, ANKS4B, ANTXR2, AP1G2, APEX1, APOBEC3D, APP, AQP6, ARHGAP11A, ARHGEF40, ARMC9, ARSK, AS3MT, ASPSCR1, ATP5F1C, ATP6V0A2, ATR, ATXN1, B3GNT4, BAZ2B, BBS1, BCAP29, BCL2L13, BCL9L, BCLAF3, BMP7, BORCS7, BRCA2, BRIX1, BSND, C12orf43, C19orf47, C2CD3, C2orf68, C6orf141, C8orf34, CA5B, CA6, CAMKK1, CARMIL2, CCDC122, CCDC144A, CCDC77, CCNDBP1, CD209, CD24, CD276, CD2BP2, CD300LG, CD82, CDAN1, CEACAM8, CELF4, CENPV, CEP104, CEP43, CEP78, CFAP69, CFAP92, CINP, CLDN2, CLIP1, CMBL, CNTNAP1, COL28A1, COMMD4, COQ6, CPAMD8, CPNE2, CPS1, CPT1A, CRELD1, CYB561A3, CYB5A, CYP46A1, CYREN, DBH, DCBLD1, DDA1, DDX10, DDX27, DEPDC4, DFFA, DFFB, DGCR8, DGKH, DLST, DMTF1, DNAAF2, DNAJB13, DPF2, DSC3, DSTYK, DTWD2, DUOX2, DUS1L, EBPL, ECHDC2, EFCAB12, EHBP1L1, ELOC, EMP2, ENOSF1, ENTREP2, EPB41L4A, EPHA10, EPPIN, EPS15L1, ERO1A, ESYT2, ETS1, EVA1C, EVI5L, EXD1, EXOSC7, EXOSC9, F11R, FAM114A1, FAM131A, FAM133B, FAM153A, FAM219B, FAM222B, FBLIM1, FBXL22, FBXO27, FBXO45, FBXO48, FCGR2A, FHAD1, FILIP1L, FKBP1A, FMN1, FMNL1, FNDC3B, FOXP1, FRMPD1, FUT1, GAPDH, GASK1B, GDF15, GINM1, GOLGA2, GOLM2, GPAT2, GPATCH11, GPNMB, GPR157, GRK3, GTPBP1, HACD2, HEATR5A, HERC6, HFE, HGSNAT, HHIP, HINFP, HLX, HMG20B, HMGA2, HOOK3, HPDL, HTRA4, IGF1, INAVA, INMT, ITFG2, ITGA3, ITGAM, KANK1, KCNA3, KCNG1, KCNV1, KIF18B, KMT5C, L3MBTL2, LAMA5, LAMP2, LARGE1, LBX2, LCORL, LDLR, LHFPL5, LIPT1, LNX2, LPGAT1, LPIN1, LRPAP1, LRRC46, LRRC58, LRRN4CL, LTBP3, LZTR1, MACROH2A1, MAP3K20, MAPK1IP1L, MCOLN3, METTL8, MKNK1, MLLT6, MOCOS, MOCS1, MPP4, MRPL3, MRPL48, MRTFB, MSH5, MSL1, MT-ATP8, MT-CO3, MT-CYB, MTCL2, MTERF4, MTHFD1, MXRA7, MYB, MYEF2, MYH3, MYT1L, MZT2A, NADSYN1, NAIF1, NAPB, NCKAP1, NDUFA13, NDUFS7, NEMF, NLRP12, NME7, NMT2, NPFFR1, NR3C2, NSG1, NSRP1, NUBPL, NUDT19, NUGGC, NUP62, ODAPH, OSBPL10, OTUB2, P3H1, PAQR4, PAQR7, PBXIP1, PER2, PGM2L1, PHACTR4, PHLDB1, PI4K2A, PIF1, PIK3C3, PLAAT3, PLAT, PLEKHA5, PMPCA, PNMA2, POGLUT3, POLR2F, POLR2J3, POLR3E, POMGNT1, POU2AF1, PPIA, PPP1CA, PRDX3, PRPF4, PRPF8, PRR3, PRRC2C, PSD, PSMB6, PSMC5, PTCHD4, PTPRF, PURB, PUSL1, RAB2B, RAB37, RAB3B, RAPGEF6, RASGRP3, RBFA, RBM28, RBM34, RBM7, RBMX, RCAN1, RCSD1, RICTOR, RIGI, RIMS2, RND1, ROCK1, ROPN1B, RPL30, RPLP0, RPS6KA2, RRP15, RUBCN, RUBCNL, RUNDC1, RXFP2, RYK, SAMD14, SBF2, SCAF11, SCAMP1, SCRG1, SCRT2, SEC14L1, SEC22A, SEMA6B, SENP6, SERAC1, SEZ6, SFI1, SGMS2, SH3BP1, SH3D19, SHFL, SKP1, SLC12A9, SLC16A1, SLC24A1, SLC2A5, SLC30A2, SLC30A4, SLC31A1, SLC35D4, SLC35F5, SLC37A3, SLC5A10, SLC60A2, SLC68A1, SLCO1A2, SMIM12, SMIM14, SMNDC1, SMOX, SPATA31G1, SPATA33, SPATS2, SPIRE2, SPPL3, SPRED1, SRGAP2, STAC2, STAP2, STARD4, STK10, STRIP2, STUM, STXBP5L, SUOX, SV2B, SYNGR1, SYTL2, TADA2B, TAF8, TAOK1, TECPR1, TES, THOC1, TIMP3, TLCD5, TLN1, TLR3, TLR6, TM2D1, TM2D3, TMC6, TMEM116, TMEM120B, TMEM132A, TMEM192, TMEM43, TMEM45B, TMEM86A, TNK2, TOR1AIP1, TRIM22, TRIM52, TRIM69, TRIO, TSGA13, TSPAN4, TSPOAP1, TUT7, TYRO3, UBE2Z, UBN2, UBXN11, USE1, UTP11, VIM, VPS35, VPS37B, VPS37C, VPS9D1, VSIG1, VSIG10, WDR59, WDR5B, WDR83, WNT16, XKR4, XTBD1, YBX3, YIPF4, YIPF6, ZC3H18, ZCCHC4, ZCCHC8, ZFAND5, ZFP82, ZGRF1, ZKSCAN7, ZNF135, ZNF221, ZNF273, ZNF276, ZNF385C, ZNF431, ZNF439, ZNF473, ZNF527, ZNF546, ZNF554, ZNF555, ZNF616, ZNF669, ZNF713, ZNF793, ZNFX1
